Source: Rummagene, which extracts columns of genes from supplementary tables. Genes are given as human symbols even where the study used another organism, and not in the table's order.

Genes (10): CCN2 FKBP5 CXCL12 AIF1 BMP2 POSTN CXCL1 SELE CX3CR1 CCL2
Column: fcvm-10-1013057.nxml--Gene_symbol
Caption: results of the top 10 hub genes’ eight algorithms are presented in Table 1. **Table 2**  Description of the top 10 hub genesCCL2CXCL1CXCL12CTGFCX3CR1POSTNFKBP5SELEAIF1BMP2

Paper: PMC10063844
